Paper: PMC4992098
Gene lists read by software from the paper's tables and supplementary files (Rummagene). Names were converted to human gene symbols, whatever the organism studied; row order is not kept.

Column: mmc1.xlsx-Sheet1-gene
Caption: Supplementary dataThis file contains supplementary table
Genes (140): AAMDC AASDHPPT ACAT1 ACER3 ALG8 ALG9 AMOTL1 ANGPTL5 ANKRD42 ANO1 ARAP1 ARHGAP20 ARHGAP42 ARRB1 ATG16L2 ATM B3GNT6 BIRC3 BKGD BTG4 C11orf65 C2CD3 CAPN5 CARD18 CASP1 CASP12 CASP4 CASP5 CCDC83 CCDC89 CCDC90B CEP126 CEP295 CEP57 CFAP300 CHORDC1 CHRDL2 CNTN5 CREBZF CTSC CTTN CUL5 CWC15 CWF19L2 DDI1 DDIAS DEUP1 DGAT2 DIXDC1 DLAT DLG2 DYNC2H1 ELMOD1 EMSY ENDOD1 EXPH5 FADD FAM181B FAT3 FCHSD2 FDXACB1 FOLR2 GAB2 GDPD4 GDPD5 GPR83 GRIA4 GRM5 GUCY1A2 HEPHL1 HIKESHI INTS4 KBTBD3 KLHL35 LAYN LIPT2 LRRC32 MAML2 ME3 MED17 MMP1 MMP10 MMP12 MMP13 MMP20 MMP27 MMP8 MOGAT2 MRE11 MYO7A NADSYN1 NARS2 NEU3 NOX4 NPAT NUMA1 P2RY2 P4HA3 PANX1 PDE2A PGM2L1 PGR PLEKHB1 POGLUT3 POLD3 POU2AF1 POU2AF2 PPFIA1 PPP2R1B PRCP PRSS23 RAB38 RAB39A RAB6A RNF121 RPS3 RSF1 SERPINH1 SESN3 SHANK2 SIK2 SLC35F2 SLC36A4 SLCO2B1 SPCS2 SRSF8 SYTL2 TAF1D TENM4 TEX12 TIMM8B TMEM123 TMEM126A TMEM135 TRIM77 TSKU USP35 WNT11 XRRA1 ZC3H12C
